Paper: PMC12045980 (part 3 of 3)
Source: Rummagene, which extracts columns of genes from supplementary tables. Genes are given as human symbols even where the study used another organism, and not in the table's order.

Column: 41467_2025_58128_MOESM11_ESM.xlsx-Supplementary_Data_9-Unnamed_9
Genes (294): ABCF1 ABL1 ABLIM3 ACAD9 ADCY9 ADORA1 AGAP3 AHDC1 ALKBH6 AMZ1 ANKH ANKRD11 ANO1 APBA3 AQP8 ARHGAP10 ARHGAP26 ARHGEF10 ARHGEF10L ARHGEF2 ARID1B ARMC6 ARMS2 AS3MT ATAD3B ATF6B ATP6V1B2 BAHCC1 BSG C21orf91 C6orf47 CACNA1D CACTIN CAPN15 CAPN3 CCDC171 CCDC6 CCDC70 CD83 CDH23 CLCN7 CMTM3 CNOT4 COL23A1 COL4A2 COX20 CPSF4L CPZ CRADD CREB5 CST8 CTRL CYP2D7 DACT2 DDR1 DEPDC5 DIP2C DNAH17 DNAJA3 DRD4 DUSP12 DYNC2I1 DYTN EIF3A EIPR1 ELOB EPHA1 EPHA3 EPHB2 EPHB3 ESS2 ESYT2 EXOG FADS6 FAM111A FAM171A1 FAM241B FAM43A FAM47E FASN FBXO21 FIGN FMN1 FOXF1 FOXK1 FOXP4 FSD1 FSTL5 FUT1 FZD10 FZD6 GABBR1 GCNT2 GLIS1 GMDS GNA15 GNAS GOLGA3 GPC1 GPI GRIN3B GRM4 HDAC4 HECW1 HIPK2 HLA-DOA HOPX HOXA7 HRH1 HSPH1 HTR3D IGSF3 INPP1 IRF2 ISLR ITIH4 ITPR3 JAGN1 KCNT2 KIAA1549 KIF26A KIF26B KPNB1 KRT74 LHFPL4 LHPP LIME1 LRRC71 LSM10 LYG2 MACROH2A2 MAD1L1 MAN2C1 MAP1LC3A MAP2K5 MAP3K6 MCF2L2 MCTP2 MDC1 METTL5 MFSD12 MIA3 MIEF2 MKNK2 MOG MPP3 MRPS18B MTMR2 MTMR9 MTNR1B MYADM MYO5C NAF1 NAPSA NCAPD3 NDUFS7 NIP7 NKAIN2 NQO2 NRF1 NRP1 NUP210 OLIG1 OSBPL10 OSMR PAK4 PBX1 PCNT PCNX3 PCYT1A PEBP4 PEX11G PICALM PIEZO1 PIGG PIGZ PLBD2 PLCG2 PLK3 PLPP5 PLXNA1 POM121C PPP2R5C PRKAG2 PRMT3 PROSER2 PROX2 PRR16 PSME4 PTH2R PTPN18 PTPRE PTPRK QTGAL RAB7A RAI1 RANBP17 RBM19 RBP5 RECK RFXANK RGS6 RNASE11 RNF44 RPS6KB2 RPTOR RTL6 S100A11 S100A9 SC5D SERPINB8 SH3PXD2A SKIC2 SKIL SLC17A5 SLC22A7 SLC25A24 SLC25A4 SLC7A1 SLC9D1 SMAD6 SNCG SPATA2 SPSB4 SRL STK32C STMN3 STX18 SUN1 SVIL TADA2B TAF8 TALDO1 TBC1D10A TBC1D16 TCF7L2 TDRP TESK1 TFDP1 TFR2 TGM5 THSD4 TIAM2 TIMELESS TLNRD1 TMC5 TMEM106B TMEM45B TNIP3 TNK2 TNRC18 TOMM7 TRIM26 TRIM27 TRIM39 TRIM44 TRIM65 TRIM71 TTLL11 TTPA TUBB TULP4 TYW2 UACA UBE2J2 UBIAD1 ULBP2 UQCR11 USO1 USP36 USP42 UVSSA VEGFA VPS13B VPS4B VSIG8 VWA3B WDR62 WWOX WWTR1 ZBTB12 ZC3H3 ZCCHC14 ZCCHC24 ZDHHC4 ZFPM1 ZNF257 ZNF385A ZNF488 ZNF524 ZNF583 ZNF627 ZNRF3 ZZEF1

Column: 41467_2025_58128_MOESM12_ESM.xlsx-Supplementary_Data_10-Unnamed_3
Genes (13): ABCA3 ACTL9 C8orf33 CCND1 CXCR5 EPAS1 INSR JARID2 MTSS1 NMBR ONECUT1 PIM3 RPS6KA2

Column: 41467_2025_58128_MOESM12_ESM.xlsx-Supplementary_Data_10-Unnamed_7
Genes (20): ABCA3 ACTL9 ATP5MG CCND1 CPA3 DCST2 ENTPD4 EPAS1 HKDC1 INSR JARID2 NMBR NT5C2 ONECUT1 PIM3 RAMACL SACK1A SLC52A2 SMPD3 SNU13

Column: 41467_2025_58128_MOESM12_ESM.xlsx-Supplementary_Data_10-Unnamed_8
Genes (16): ABCA3 ACTL9 CCND1 CPA3 DCST2 ENTPD4 EPAS1 HKDC1 INSR JARID2 NMBR NT5C2 ONECUT1 PIM3 SMPD3 SNU13

Column: 41467_2025_58128_MOESM13_ESM.xlsx-Supplementary_Data_11-Imprinted_gene
Genes (61): ANO8 BTNL2 CDH18 CELF4 CST1 CYP1B1 DENND3 DGCR6L DIRAS3 DLX5 DVL1 FASTK FBRSL1 FGFRL1 FOXG1 FRG1 GFI1 GPR78 GPT GRID2 HES1 HOXA3 HOXA4 HOXA5 HOXB2 HOXB3 HOXC9 IGF2R IMPACT KCNQ1 KIF25 LMX1B LRRK1 NKAIN3 NLGN2 OTX1 PDE6B PIERCE1 PON3 PRDM16 PTK2B RAB7A RASGRF1 RB1 SEPTIN4 SFMBT2 SLC22A2 SLC67A1 TFPI2 THUMPD2 TP53 TP73 TRAPPC9 UBE3A USP29 USP4 VAX2 VENTX WRAP73 WT1 ZNF331

Column: 41467_2025_58128_MOESM13_ESM.xlsx-Supplementary_Data_11-UCSC_RefGene_name
Genes (37): ANO8 BTNL2 CST1 CYP1B1 DENND3 DGCR6L DIRAS3 DLX5 DVL1 FBRSL1 FRG1 GPT GRID2 HES1 HOXA3 HOXA4 HOXA5 HOXB2 HOXB3 IMPACT LMX1B LRRK1 NLGN2 OTX1 PON3 RAB7A RB1 SFMBT2 SLC22A2 TFPI2 TP73 UBE3A USP29 VAX2 VENTX WRAP73 ZNF331
